Paper: PMC10136974
Source: Rummagene, which extracts columns of genes from supplementary tables. Genes are given as human symbols even where the study used another organism, and not in the table's order.

Column: cimb-45-00183.nxml--Gene
Caption: synthesized by GenScript Biotechnology Co., Ltd. (Nanjing, China), and the sequences are shown in **Table 1**  Sequences of primers used for the quantitative real-time PCRIL-1βIL-18IL-6TNF-αCCL2CCL3CCL4CCL5CXCL2CXCL10IFN-βIRF1IRF9Mx1Mx2ISG15ISG20IFIT1IFIT2IFIT3bOAS1bGAPDHhIFN-βhIL-1βhIL-8hGAPDH
Genes (15): CCL2 CCL3 CCL4 CCL5 CXCL10 CXCL2 GAPDH IFIT1 IFIT2 IL18 IL6 IRF1 IRF9 ISG15 ISG20
